Gene lists read by software from the paper's tables and supplementary files (Rummagene). Names were converted to human gene symbols, whatever the organism studied; row order is not kept.

Genes (34): CCL1, CCL19, CCL2, CCL20, CCL3, CCL4, CCR1, CSF1, CSF2, CXCL1, CXCL10, CXCL2, CXCL3, IL10, IL11, IL13, IL19, IL1B, IL1R1, IL21, IL2RA, IL3, IL31, IL33, IL4, IL4R, IL5, IL6, IL6R, IL7, IL7R, IL9, IL9R, TNFRSF18
Column: 13058_2018_1063_MOESM4_ESM.docx-0-Gene_Target
Caption: alterations in 20 cytokines and chemokines in MMTV-Wnt1/dnIGF-1R compared to MMTV-Wnt1 tumors (Additional file **4**)  Table S3. Cytokine and chemokine profile is altered in MMTV-Wnt1 tumors with attenuated IGF-1R. Gene expression fold change measured by the ∆∆Ct method comparing MMTV-Wnt1 and MMTV-Wnt1/dnIGF-1R tumors. Student’s t test was performed to determine the corresponding p values. (DOCX 25 kb)

Genes (15): FLT1, FLT4, IFNG, IL17RA, IL17RD, IL21R, IL33R, KDR, LIFR, LTB, LTBR, PRL, TGFB1, TNFRSF1A, VEGFA
Column: 13058_2018_1063_MOESM4_ESM.docx-0-Gene_Target_1

Paper: PMC6245538
